Paper: PMC6475521
Source: Rummagene, which extracts columns of genes from supplementary tables. Genes are given as human symbols even where the study used another organism, and not in the table's order.

Column: ehy815.nxml--Support_vector_machines_with_linear_Kernel
Caption: Table **3**  Ranking of the 10 most important variables for each of the algorithms runPIGFFGF-23SCFPAPPAVEGF-DIL-27AgeTRAIL-R2PSGL-1BNP
Genes (6): VEGFD, KITLG, PAPPA, ADM, CCL3, IL27

Column: ehy815.nxml--Stochastic_gradient_boosting
Caption: Table **3**  Ranking of the 10 most important variables for each of the algorithms runPIGFFGF-23SCFPAPPAVEGF-DIL-27AgeTRAIL-R2PSGL-1BNP
Genes (6): KITLG, SELPLG, PAPPA, IL27, PIGF, VEGFD

Column: ehy815.nxml--Recursive_partitioning
Caption: Table **3**  Ranking of the 10 most important variables for each of the algorithms runPIGFFGF-23SCFPAPPAVEGF-DIL-27AgeTRAIL-R2PSGL-1BNP
Genes (5): IL27, TEK, PAPPA, SELPLG, IL1RN

Column: ehy815_supplementary_material.docx-1-Abbreviation
Caption: or at least two CHA2DS2-VASc stroke risk factors.4 Complete enrolment criteria are given in **Supplementary material online**  Click here for additional data file
Genes (28): SRC, AGRP, CXCL1, PIGF, PTX3, TEK, ITGB1BP2, TF, TNFRSF10B, CD40LG, CCL3, IL18, NPPB, IL1RN, MMP7, CTSL, MMP12, PAPPA, KITLG, ADM, IL6, SELPLG, IKBKG, VEGFD, REN, HAVCR1, LEP, IL27

Column: ehy815_supplementary_material.docx-2-Abbreviation
Caption: or at least two CHA2DS2-VASc stroke risk factors.4 Complete enrolment criteria are given in **Supplementary material online**  Click here for additional data file
Genes (67): AGRP, SELPLG, CTSD, CCL3, PLAUR, FAS, CXCL16, TNFSF10, IL27, MMP7, PECAM1, EGF, SELE, TNFRSF11B, PRL, CTSL, NGF, CD40, RETN, GAL, CX3CL1, CD40LG, SPON1, MB, SRC, HGF, CCL4, MMP10, IL4, TNFRSF1A, FABP4, CSTB, REN, CXCL1, RNASE3, TF, TNFRSF1B, MMP3, S100A12, CSF1, IL18, MMP12, CCL20, PTX3, VEGFD, TNFRSF10B, MPO, NPPB, XPNPEP2, HAVCR1, PIGF, LEP, PAPPA, ITGB1BP2, KLK6, IKBKG, IL6R, TNFSF14, IL6, KITLG, TNFSF11, IL1RN, TEK, GDF15, SIRT2, CXCL6, ESM1
